Gene lists read by software from the paper's tables and supplementary files (Rummagene). Names were converted to human gene symbols, whatever the organism studied; row order is not kept.

Genes (6): TBL1XR1, C3, C2, C5, C4A, POLR3G
Column: MARC-46-e00168-s001.pdf-0-Atom_1

Genes (6): C7, C5, C4A, C6, C9, C12orf57
Column: MARC-46-e00168-s001.pdf-0-Atom_2; MARC-46-e00168-s001.pdf-0-Atom_8

Genes (5): C6, SUPT20H, C7, C12orf57, C9
Column: MARC-46-e00168-s001.pdf-0-Atom_3; MARC-46-e00168-s001.pdf-0-Atom_7

Genes (5): C5, TBL1XR1, C2, C3, C4A
Column: MARC-46-e00168-s001.pdf-0-Atom_6

Genes (6): C12orf57, C9, C3, C7, C6, C5
Column: MARC-46-e00168-s001.pdf-0-Atom_9

Paper: PMC12687677
